Gene lists read by software from the paper's tables and supplementary files (Rummagene). Names were converted to human gene symbols, whatever the organism studied; row order is not kept.

Genes (17): SPI1, STAT3, EP300, E2F1, HSF1, IL6, ELK4, STAT6, SOAT1, CREB1, GATA1, HOXA3, HSF2, ZBTB14, STAT5A, STAT1, MYB
Column: gkv858.nxml--Transcription_factor
Caption: STAT5, STAT6, c-Myb and PPARγ are established partners of nuclear SND**1**  Transcription factors with over-represented binding motifs in SND1-bound probes, as determined by CEASMEIS1/AHOXA9STAT5AHSFSTAT1Pax-2STAT6ZF5Pax-8HSF2Elk-1STAT3MYBc-MybE2FSPI-1NcxHSF1CREBGATA-1GAGAHOXA3E74Ap300Pax-3E2F-1c-ETSMsx-1SAP-1HairySTATATF

Genes (40): CALM1, HCFC1, TAF10, PPA2, MGLL, EIF4B, PTEN, MADD, LPGAT1, LRPAP1, CD36, TDRD3, PTDSS1, CHDH, LPIN1, IRAK4, ATF1, CCNI, SCAP, ACAA2, CCND1, CDKN1B, CHPT1, TRAF7, HOXA3, FLNA, HOXB9, CREM, GK, RXRA, HSD17B2, FADS2, BRCA2, SETD1A, NFKB2, AZI2, ADAT1, WNT7B, HOXC9, PPARGC1A
Column: gkv858.nxml--Name_Gene_ID

Paper: PMC4678849
